Gene lists read by software from the paper's tables and supplementary files (Rummagene). Names were converted to human gene symbols, whatever the organism studied; row order is not kept.

Genes (2067): AAK1, AANAT, ABCA3, ABCA7, ABCB9, ABCC1, ABCC10, ABCD1, ABCE1, ABHD1, ABHD2, ABHD6, ABL1, ABLIM2, ABLIM3, ABR, ABTB1, ABTB2, ACADVL, ACAP1, ACBD4, ACLY, ACOT7, ACOX3, ACP2, ACSBG1, ACTA2, ACTL7A, ACTL7B, ACTL8, ACTN1, ACTN4, ADAM23, ADAMTS13, ADAMTS14, ADAMTS16, ADAMTS17, ADAMTS9, ADAMTSL5, ADCK5, ADCY1, ADCY2, ADCY3, ADCYAP1R1, ADD2, ADD3, ADGRA2, ADGRL1, ADGRL3, ADIPOR2, ADORA1, ADORA2A, ADPGK, AFF3, AFF4, AFG2A, AGAP3, AGBL4, AGFG1, AGPAT3, AGPAT4, AGPS, AHNAK, AIFM2, AJAP1, AKAP13, AKR1B1, AKR1B10, AKT2, ALDH18A1, ALK, ALKAL1, ALOX12B, ALOX15B, ALOX5, ALOXE3, ALYREF, AMBP, ANAPC11, ANGEL1, ANGPTL4, ANGPTL5, ANGPTL7, ANKRD11, ANKS1B, ANKS6, ANO1, ANO2, ANXA11, AOC2, AOC3, AP1B1, AP1S1, AP2A1, AP3B1, AP3M2, AP3S1, AP4B1, APCDD1, APLN, APOBEC2, APOBEC3A, APOBEC3B, APOBR, AQP1, AQP12A, AQP2, AQP5, AQP6, ARAP3, ARF3, ARFGAP3, ARFGEF1, ARFGEF3, ARFIP1, ARHGAP22, ARHGAP25, ARHGAP28, ARHGAP45, ARHGDIA, ARHGEF16, ARHGEF18, ARID1B, ARID3A, ARID3B, ARL6IP4, ARRB1, ARRDC2, ASAP2, ASAP3, ASB16, ASCC1, ASCC2, ASCL2, ASIC1, ASIC2, ASL, ASTL, ASTN2, ATCAY, ATF7IP2, ATG4D, ATOH1, ATP10A, ATP11A, ATP1A2, ATP23, ATP2A3, ATP2B2, ATP5F1D, ATP5MK, ATP8A2, ATXN7L1, B4GALT2, B9D1, BACE1, BAD, BAIAP2L1, BANF1, BARX1, BAX, BBS4, BCAP31, BCAS1, BCAS3, BCL11B, BCL2, BCL2L12, BCL2L13, BCO1, BCOR, BDKRB1, BDKRB2, BEST2, BEST4, BFAR, BHLHA15, BICD2, BID, BIN1, BLCAP, BLOC1S1, BLOC1S5, BMF, BNC2, BRD4, BRD7, BRF2, BRI3, BRI3BP, BRPF3, BRWD1, BSPRY, BST2, BTBD9, BTRC, C1QL1, C1QL4, C1QTNF1, C1QTNF8, C1RL, C2, C2CD2L, C2CD5, C4A, C5, C8G, C8orf34, CA5A, CAB39, CABIN1, CABP2, CABP7, CACNA1C, CACNA1D, CACNA1E, CACNA1G, CACNA1H, CACNA2D2, CACNA2D3, CACNA2D4, CACNB1, CADM4, CALHM1, CALHM2, CALHM3, CALN1, CALU, CAMK1D, CAMK2A, CAMKK2, CAMKV, CAMSAP1, CAMTA2, CAPG, CAPN1, CAPN11, CAPN12, CASKIN1, CASP2, CASP3, CASP8, CAST, CATSPER1, CBFA2T3, CBX5, CCDC183, CCKBR, CCM2, CCNB2, CCNF, CCT2, CD151, CD2, CD200R1L, CD247, CD27, CD5, CD5L, CD63, CD68, CD7, CD74, CD79B, CD82, CD83, CD99L2, CDC26, CDC34, CDC42EP1, CDC45, CDCA2, CDCA4, CDCA5, CDCA8, CDH13, CDH22, CDH23, CDH4, CDIN1, CDK10, CDK11A, CDK11B, CDK12, CDK18, CDK5R2, CDK6, CDKN2A, CDKN2B, CDX1, CDYL, CECR2, CELF4, CELF6, CELSR1, CELSR2, CELSR3, CEND1, CENPA, CENPU, CEP164, CEP170B, CEP41, CEP70, CEP72, CER1, CFAP251, CFB, CFTR, CHAD, CHDH, CHI3L1, CHMP1A, CHMP2B, CHMP7, CHN2, CHPF, CHRM5, CHRNA9, CHST4, CHST8, CHSY1, CIB1, CIB2, CIC, CIDEC, CIMAP1C, CIPC, CIRBP, CIT, CKM, CLASP2, CLASRP, CLCN1, CLCN7, CLDN15, CLDN18, CLDN6, CLDN7, CLDN9, CLEC16A, CLN3, CLSTN3, CLYBL, CMTM5, CNGA1, CNGA2, CNGB1, CNKSR3, CNMD, CNN2, CNTFR, CNTN5, CNTNAP2, COASY, COG8, COL13A1, COL1A1, COL23A1, COL26A1, COL27A1, COL2A1, COL4A2, COL4A3, COL7A1, COMMD3, COMMD5, COPZ1, COQ4, COQ8A, CORIN, CORO2B, CORO7, CORT, CPA1, CPAMD8, CPLX1, CPLX4, CPN1, CPNE4, CPQ, CPSF1, CPT1C, CPXM2, CPZ, CRAT, CRB2, CRELD1, CRHR1, CRHR2, CRIP3, CRK, CRTAC1, CRTAP, CRYBA2, CRYGN, CRYL1, CSF1R, CSF2, CSH1, CSHL1, CSK, CSMD2, CSNK1G1, CSNK2A1, CSPG4, CSRP1, CST6, CTCFL, CTDNEP1, CTDSP1, CTDSPL, CTNND2, CTNS, CTRC, CTXN1, CUL2, CUL7, CUX1, CWF19L2, CXCL1, CXCL12, CXCL14, CXCL6, CXCR2, CYGB, CYP21A2, CYP27A1, CYP2B6, CYP2D6, CYP4B1, CYP4F11, CYP4F12, CYP4F2, CYRIB, CYTH3, CYTH4, DAB1, DAB2IP, DAP, DAPK2, DAPK3, DARS1, DBH, DBP, DCAF6, DCANP1, DCD, DCHS2, DCLK2, DCLRE1B, DDB2, DDC, DDN, DDR1, DDX1, DDX20, DDX28, DDX6, DEF6, DEFA4, DEFA6, DEFB1, DEGS1, DENND1A, DENND2A, DERPC, DES, DGKG, DHCR24, DHDH, DHPS, DHX37, DIDO1, DIO3, DISP2, DKK3, DKK4, DLEC1, DLG5, DLGAP2, DLGAP4, DLK2, DLL4, DLX1, DLX2, DLX3, DLX4, DMBT1, DMKN, DMPK, DMWD, DNAAF1, DNAH17, DNAI1, DNAJB2, DNAJC11, DNALI1, DNASE1L2, DNER, DNMT1, DNPEP, DNTTIP2, DOCK2, DOCK5, DONSON, DPAGT1, DPCD, DPEP1, DPEP2, DPEP3, DPM2, DPP10, DPP9, DPT, DPYSL2, DRC2, DRC3, DRD5, DSCAM, DSP, DTX1, DTX2, DTX3L, DUS2, DUSP2, DUSP22, DUSP7, DUSP9, DVL2, DXO, DYNC2I2, DYNLT1, DYRK1A, E2F2, E4F1, EBF1, ECI1, EDDM3A, EDDM3B, EDF1, EDIL3, EDN2, EDNRA, EEF1E1, EEF1G, EEF2, EFHD2, EFNA2, EFS, EGR3, EHD2, EIF2B3, EIF3H, EIF3I, EIF4A1, EIF5A, EIPR1, ELAPOR1, ELAVL1, ELAVL4, ELK4, ELMO1, ELMOD3, ELP1, ELP5, EML2, EML3, EMP2, EMX1, ENDOG, ENG, ENHO, ENO3, EOMES, EP400, EPAS1, EPHA10, EPHA4, EPHB3, EPHX3, EPN2, EPRS1, EPS15, ERAL1, ERCC2, ERF, ERH, ERI3, ESAM, ESRRA, ESRRB, ETFB, ETHE1, ETV4, ETV6, ETV7, EVC2, EXOC3L2, EXT1, EYA1, FABP3, FADS1, FADS2, FADS3, FADS6, FAM53A, FANCA, FAS, FASTKD4, FATE1, FAU, FBLN1, FBXO24, FBXO28, FBXW4, FBXW5, FBXW9, FCGR2A, FCHO1, FCHSD1, FCRL1, FDFT1, FDXR, FEN1, FES, FEV, FGF3, FGF4, FGFR2, FGFR3, FGFR4, FHL3, FHOD1, FHOD3, FIBCD1, FIGLA, FIS1, FKBP11, FKBP6, FLACC1, FLRT2, FLT3LG, FLT4, FMNL2, FNDC5, FOXB1, FOXK2, FPGS, FREM1, FRG2, FRMD3, FRMD4A, FRS2, FSCN1, FSHR, FSTL4, FTL, FURIN, G6PC1, GAA, GABARAP, GABBR2, GABRR1, GABRR2, GAL3ST3, GAL3ST4, GALNT16, GALNT18, GALNT6, GAPDH, GAPDHS, GARIN1B, GARNL3, GART, GAS7, GATA4, GBF1, GBGT1, GBP3, GCLM, GDF7, GDF9, GDPD5, GEMIN7, GET3, GFER, GFOD1, GGA1, GGTLC2, GH1, GHRH, GHRHR, GLB1, GLE1, GLI3, GLIS1, GLIS2, GLRX3, GLT6D1, GNA12, GNAI2, GNAT1, GNB1, GNL2, GNRH1, GP1BB, GP6, GP9, GPC2, GPC5, GPC6, GPD1, GPR107, GPR132, GPR20, GPR26, GPR35, GPR78, GPR84, GPRC5B, GRHL3, GRIA3, GRID1, GRIK3, GRIK4, GRIN2C, GRIN3A, GRIN3B, GRK4, GRM4, GRM6, GRPEL2, GSDMC, GSK3A, GSK3B, GSTK1, GSTP1, GSX1, GTF2H2, GTF2H4, GTF2IRD1, GTF3C1, GUCA1A, GUCA1B, GYS1, H2AX, HAPLN3, HAS3, HBM, HBQ1, HBZ, HCFC1R1, HDAC1, HDAC3, HDAC5, HDLBP, HECW2, HES2, HES7, HEXA, HEXIM2, HGD, HHAT, HHIPL1, HILPDA, HINFP, HIPK1, HIPK4, HIRA, HIVEP1, HIVEP3, HK2, HLA-A, HMBS, HMGB3, HMGCS2, HMGXB4, HNRNPA1, HNRNPM, HOOK2, HOXC10, HOXC11, HOXC12, HOXC13, HOXC5, HOXC6, HOXC8, HOXC9, HOXD1, HOXD3, HPCA, HPCAL4, HPD, HRC, HS3ST4, HSD17B12, HSD17B3, HSDL1, HSF2BP, HSP90AB1, HSPA6, HTR6, HTRA3, HYAL1, HYAL2, HYAL3, HYDIN, HYI, HYOU1, ICAM1, ICAM2, IDH3A, IDS, IER5L, IFFO1, IFI35, IFRD2, IFT122, IFT140, IFT22, IFT38, IFT88, IGF1R, IGF2BP2, IGF2R, IGFALS, IGSF8, IGSF9, IHH, IKBKB, IKBKE, IKZF3, IKZF5, IL12B, IL12RB1, IL17B, IL17RC, IL17RE, IL25, IL27, IL3, IL31, IL4R, IMPDH1, INCA1, INHA, INHBB, INPP5A, INPP5B, INSRR, IP6K1, IQSEC1, IRAK2, IRF1, IRF3, IRF4, ISG20, ITGA11, ITGA7, ITGA9, ITGB1BP1, ITM2C, ITPR1, IVD, JAGN1, JAKMIP1, JAZF1, KATNAL1, KATNB1, KATNIP, KBTBD2, KCNA10, KCNA5, KCNAB1, KCNAB2, KCNC2, KCND2, KCND3, KCNF1, KCNG1, KCNH1, KCNH2, KCNJ12, KCNJ3, KCNJ6, KCNJ9, KCNK10, KCNK16, KCNK17, KCNK3, KCNK4, KCNK6, KCNN1, KCNN3, KCNT1, KCNV1, KCTD11, KCTD9, KDM3A, KEAP1, KIF12, KIF1A, KIF1B, KIF1C, KIF21B, KIF2C, KIF7, KIFC3, KIR2DL1, KIR2DL4, KIR2DS2, KIR3DL1, KIRREL3, KLC3, KLC4, KLF12, KLF17, KLF4, KLHL10, KLHL11, KLHL29, KLK10, KLK11, KLK12, KLK9, KNDC1, KPNB1, KREMEN2, KRT4, KRT7, KRT78, KRT79, KRT8, KRT83, KRT86, KRTAP10-1, KRTAP10-2, KRTDAP, KYAT1, KYAT3, L3MBTL1, L3MBTL4, LAMA1, LAMC3, LAPTM4A, LARGE1, LARP4B, LASP1, LCK, LCMT1, LCN12, LDHAL6B, LDLR, LEAP2, LEMD1, LEPR, LGALS1, LGALS12, LGALS2, LGALS7, LGMN, LGR5, LHX2, LHX6, LIM2, LIMD1, LIMK2, LINGO1, LIPH, LIPI, LITAF, LMAN1, LMAN1L, LMTK2, LOC102724197, LONRF3, LOXL1, LOXL2, LOXL4, LRCH4, LRFN2, LRFN4, LRP5, LRRC10, LRRC20, LRRC3, LRRC3B, LRRC43, LRRC59, LRRN2, LRSAM1, LSAMP, LSM14A, LSM4, LTC4S, LUC7L, LYL1, MACROD1, MACROH2A2, MAD1L1, MADCAM1, MADD, MAF, MAFG, MAFK, MAGI1, MAGI2, MAL, MAMDC4, MAML1, MAN1C1, MAN2A2, MAN2B1, MANBAL, MAP1LC3C, MAP1S, MAP2K7, MAP3K4, MAP3K9, MAPK8IP3, MAPT, MARCKSL1, MARK4, MARVELD3, MAT1A, MATN2, MATN3, MAU2, MBD4, MBNL2, MBTPS1, MCC, MCM2, MCM6, MDGA1, MDM4, MEAK7, MED22, MED27, MED8, MEFV, MEGF11, MEGF8, MEOX1, MEP1B, MERTK, METAP1D, MEX3D, MFAP5, MFN2, MGAT3, MGAT4B, MGAT5, MGLL, MGMT, MGRN1, MICAL3, MIDN, MKNK1, MLLT6, MLST8, MLX, MMAB, MMD2, MMP15, MMP17, MMP2, MMP25, MNX1, MOCS3, MOGAT3, MOSPD3, MPC2, MPDU1, MPG, MPI, MPV17L2, MR1, MRC2, MRPL2, MRPL3, MRPL37, MRPL4, MRPL40, MRPL49, MRPL51, MRPS10, MRPS22, MRPS34, MRPS5, MRPS9, MRRF, MSI2, MSRB1, MST1R, MSX2, MTA1, MTA2, MTAP, MTF2, MTHFD1L, MTIF3, MTMR4, MTOR, MUC1, MUC4, MUCL3, MVK, MYBL2, MYBPH, MYH1, MYH11, MYH2, MYH4, MYH6, MYH7, MYL10, MYL9, MYO1C, MYO1D, MYO1E, MYOZ3, N4BP1, NACC1, NADK, NAGS, NALCN, NAV2, NBL1, NCAM1, NCK2, NCOR2, NCS1, NDE1, NDFIP2, NDRG2, NDUFA10, NDUFA8, NDUFB10, NDUFV1, NECAB2, NECTIN1, NEDD4L, NEFM, NEIL2, NEK7, NELFB, NELFE, NELL1, NEURL1, NEUROD2, NEUROG1, NF2, NFATC3, NFE2, NFIX, NFXL1, NGFR, NHERF2, NIP7, NIPA1, NIPA2, NKD2, NKG7, NKX2-1, NKX2-5, NKX6-2, NLE1, NLGN1, NLGN4Y, NLRP2, NLRP7, NME3, NMRK2, NMT1, NNAT, NODAL, NOP53, NOS1AP, NOX4, NOX5, NOXO1, NPB, NPHP4, NPLOC4, NR1H3, NRDC, NRG2, NRGN, NRXN1, NRXN2, NSD1, NSMAF, NSMCE3, NSUN5, NT5C1A, NTHL1, NTN3, NTRK1, NTRK2, NTRK3, NTSR2, NUAK1, NUAK2, NUBP2, NUCB1, NUDC, NUDT16L1, NUDT5, NUDT8, NUMB, NUP210, NUTM2A, NVL, NXPH1, NXPH3, OAF, OAS2, OAS3, OBP2B, ODF2, OLIG1, OLIG2, OMA1, ONECUT2, OPCML, OR10H1, OR1A1, OR1A2, OR1F1, OR4F17, OR6S1, OSBP2, OSBPL1A, OSBPL9, OSGIN1, OTOG, OTUD4, P2RX1, P2RX4, P2RX5, P2RY8, P4HB, PACS1, PACSIN2, PADI1, PADI2, PADI3, PAFAH1B2, PAFAH1B3, PALD1, PALM2AKAP2, PAM16, PAPOLB, PAQR4, PAQR9, PARD6B, PARD6G, PARP1, PARP14, PARP15, PARP6, PASD1, PBK, PBOV1, PC, PCBP3, PCDH17, PCGF2, PCGF3, PCOLCE, PCSK1, PCSK5, PCSK7, PCYT2, PDCD11, PDE11A, PDE1A, PDE2A, PDE4A, PDE4C, PDE6G, PDE8B, PDGFRA, PDGFRB, PDGFRL, PDIA4, PDK2, PDLIM1, PDXP, PDZD2, PEDS1-UBE2V1, PEMT, PEX11A, PEX11G, PF4V1, PFKFB4, PFN1, PGD, PGPEP1, PGS1, PHF2, PHGDH, PHLDA3, PHLDB3, PHLPP2, PHPT1, PI4KA, PIAS4, PIDD1, PIK3C2B, PIP4K2B, PIP5K1B, PIP5K1C, PIPOX, PITPNM2, PJA1, PKD1L1, PKD1L2, PKMYT1, PKNOX2, PLA2G10, PLAAT2, PLAAT4, PLAAT5, PLAT, PLAU, PLAUR, PLCB2, PLCD1, PLCD3, PLCL2, PLCXD2, PLD3, PLD4, PLD5, PLEKHA4, PLEKHA5, PLEKHA7, PLEKHF1, PLEKHG3, PLEKHG4, PLEKHG5, PLIN1, PLK3, PLOD1, PLOD3, PLPP3, PLVAP, PLXDC1, PLXNA2, PLXNC1, PM20D2, PML, PNCK, PNKD, PNPLA1, PNPLA2, PNPLA5, POC1A, PODXL2, POLB, POLDIP3, POLH, POLL, POLR1A, POLR1C, POLR1E, POLR2A, POLR2E, POLR2J, POLR2J2, POLR2L, POMC, POP4, POU1F1, POU2F3, POU3F1, POU6F2, PPARA, PPCDC, PPFIA3, PPIB, PPM1A, PPM1F, PPP1R13B, PPP1R14A, PPP1R15A, PPP1R15B, PPP1R27, PPP2R2A, PRAM1, PRC1, PRCC, PRDM16, PRDM5, PREB, PRICKLE2, PRKAG3, PRKCB, PRKCE, PRKCH, PRKG1, PRMT1, PRMT8, PRPF4, PRPF8, PRPH, PRPSAP1, PRRG3, PRSS21, PRSS22, PRSS33, PRSS41, PSEN2, PSG11, PSMC3IP, PSMD12, PSMD6, PSMD9, PSME3, PSMG1, PSRC1, PSTPIP1, PTCH2, PTK7, PTP4A2, PTP4A3, PTPA, PTPDC1, PTPN11, PTPN22, PTPN9, PTPRB, PTPRC, PTPRE, PTPRJ, PTPRM, PTPRN, PTPRN2, PTPRR, PTPRS, PTPRT, PTPRZ1, PUM1, PWWP2B, PXK, PYCR1, PYY, PZP, QRFP, RAB11A, RAB11B, RAB11FIP1, RAB11FIP5, RAB29, RAB35, RAB3A, RAB3IL1, RAB40B, RAB43, RAB9A, RABL3, RAC2, RAD51B, RAI1, RALB, RALGDS, RALY, RAMP3, RANBP17, RANBP3, RAP1A, RAP1GAP2, RAP2A, RAPGEF3, RAPGEF4, RARB, RASA4, RASAL1, RASGRF1, RASGRP4, RASSF5, RB1CC1, RBFOX1, RBM11, RBM18, RBM28, RBP5, RBPMS, RCE1, RDH5, RELCH, RETSAT, REXO4, RFPL1, RFX1, RFX2, RGS10, RGS6, RHBDF2, RHBG, RHCG, RHD, RHEB, RHOBTB1, RHOV, RIMS1, RIN3, RIPOR1, RNASE13, RNASE4, RNASE6, RNASE7, RNF11, RNF167, RNF183, RNF19A, RNF19B, RNF216, RNF24, RNPS1, ROBO1, RORA, RP1L1, RPA3, RPL12, RPL13A, RPL18, RPL19, RPL23, RPL27, RPL30, RPL3L, RPL7A, RPLP2, RPN2, RPP14, RPP40, RPS11, RPS14, RPS2, RPS5, RPS6KA2, RPS8, RRAS, RRM2, RRN3, RRP1B, RRP7A, RSAD1, RSPH6A, RSU1, RTN4RL1, RTN4RL2, RUFY1, RUNDC1, RUNX1, RYR1, RYR2, RYR3, S100PBP, S1PR2, S1PR5, SACM1L, SAMD4A, SARDH, SARM1, SASH1, SATB2, SBDS, SCAMP1, SCAMP2, SCN10A, SCN4A, SCN5A, SCNN1B, SCRN1, SCUBE3, SCYL2, SDC3, SDCBP, SDK1, SEC14L1, SEC14L3, SEC14L4, SEC31B, SEC61A2, SECTM1, SEL1L, SELENOS, SELENOW, SEMA3B, SEMA3F, SEMA4B, SEMA4D, SENP2, SENP3, SERHL2, SERINC2, SERPINA12, SERPINA9, SERPINB6, SERPIND1, SERPINF1, SERPINF2, SERPINH1, SETBP1, SEZ6L, SF3A3, SF3B2, SFTA2, SFXN5, SGCA, SGK2, SGPL1, SGTA, SH2D2A, SH2D4B, SH3BP1, SH3BP2, SH3BP4, SH3PXD2A, SH3PXD2B, SH3TC1, SHB, SHROOM3, SIN3A, SIRT7, SIX5, SKI, SKIC2, SLA, SLA2, SLAMF9, SLBP, SLC11A1, SLC12A7, SLC13A2, SLC15A1, SLC22A11, SLC22A12, SLC22A17, SLC22A7, SLC22A9, SLC23A2, SLC24A3, SLC24A4, SLC25A11, SLC25A13, SLC25A18, SLC25A22, SLC25A5, SLC25A51, SLC26A6, SLC26A9, SLC27A4, SLC29A1, SLC29A3, SLC29A4, SLC2A4, SLC2A6, SLC2A8, SLC2A9, SLC30A1, SLC31A2, SLC34A3, SLC35B2, SLC35E2B, SLC35F3, SLC37A2, SLC38A3, SLC38A6, SLC39A11, SLC39A4, SLC39A9, SLC41A1, SLC43A1, SLC4A8, SLC5A11, SLC6A16, SLC6A20, SLC6A7, SLC6A8, SLC7A5, SLC7A9, SLC8A3, SLC9A5, SLCO2B1, SLCO3A1, SLIT3, SMARCA4, SMARCAL1, SMARCD1, SMN1, SMOC1, SMOC2, SMYD3, SMYD4, SNAI1, SNAPC2, SNCB, SNN, SNRPA1, SNRPN, SNTB2, SNX1, SNX2, SNX22, SNX24, SOCS3, SON, SORBS1, SORBS2, SORCS2, SOX13, SOX15, SOX7, SP110, SP140, SPACA4, SPAG1, SPAG16, SPAG7, SPAG9, SPATS1, SPG7, SPHK2, SPI1, SPINK7, SPINT2, SPMIP8, SPOCK2, SPRED2, SPRY4, SPSB3, SPTAN1, SPTB, SQSTM1, SRC, SRCIN1, SREBF1, SRSF1, SSBP3, SSC4D, SSTR5, ST3GAL1, ST6GALNAC1, ST8SIA1, ST8SIA2, STAG3, STAMBPL1, STARD13, STARD7, STC2, STK10, STK11, STK32C, STOML1, STON2, STOX1, STX6, STXBP5, SUGT1, SULT1B1, SULT2B1, SULT4A1, SURF1, SURF2, SURF4, SURF6, SUSD4, SV2B, SYF2, SYN3, SYNGR1, SYNGR3, SYNPO, SYT2, SYT7, SYTL3, SYVN1, SZT2, TAB1, TAB2, TACC3, TACSTD2, TAF1B, TAF1C, TAF4, TAF5, TAGLN, TAGLN2, TALDO1, TANK, TAPBPL, TARBP1, TAT, TATDN2, TAX1BP3, TBC1D13, TBC1D20, TBC1D21, TBCD, TBL1Y, TBL3, TBX1, TBX10, TBX15, TBX19, TBX21, TBX4, TBXT, TCEA3, TCF15, TCF20, TCF7, TCF7L2, TERF2, TESK2, TEX14, TFAP4, TFCP2, TFDP1, TFR2, TG, TGFBI, TGIF2, TGIF2LY, TGM2, THOC6, THOP1, THRB, TIGD4, TIMM10, TIMM44, TIPE1, TJAP1, TJP1, TJP2, TKTL1, TLE1, TLK2, TM7SF2, TMED6, TMEM147, TMEM51, TMEM54, TMEM9, TMPRSS11F, TNFRSF10A, TNFRSF10B, TNFRSF10C, TNFRSF11A, TNFRSF12A, TNFRSF13B, TNFRSF8, TNFSF11, TNFSF12-TNFSF13, TNFSF13, TNIP2, TNK2, TNKS, TNPO2, TNRC6A, TNS1, TNS3, TNXB, TOM1L2, TONSL, TOP2B, TOP3B, TP53I11, TP53TG3, TP63, TPPP, TPRA1, TPRX1, TRAF1, TRAF2, TRAF7, TRAK2, TRAPPC2, TRARG1, TREML2, TREML4, TRERF1, TRIB3, TRIM29, TRIM49, TRIM50, TRIM52, TRIM62, TRIM74, TRIO, TRMT1, TROAP, TRPM4, TRRAP, TRUB1, TSC2, TSGA10, TSKS, TSPAN10, TSPAN12, TSPAN14, TSPAN15, TSPAN17, TSPAN3, TSPAN32, TSPAN4, TSPAN5, TSPAN9, TSPO2, TSPY1, TTBK1, TTC17, TTC3, TTC7A, TTLL4, TUBA1C, TUBA4B, TULP2, TUT1, TUT7, TXNDC11, TXNDC5, TYR, TYW1, UBA7, UBAC1, UBASH3B, UBC, UBE2J1, UBE2L6, UBE2O, UBE2V1, UBE3B, UBIAD1, UBL7, UCN2, UCP3, UFD1, UGT2A1, ULK1, ULK3, UNC45B, UNC5B, UNC5CL, UNC5D, UPB1, UPP2, UQCR10, UQCRC1, USH1G, USP10, USP17L2, USP4, USP47, UTP11, UVRAG, VAC14, VAMP1, VARS2, VASH1, VASN, VAV1, VDAC1, VEZF1, VGF, VILL, VPS13D, VPS18, VPS26C, VPS28, VPS33B, VPS37C, VPS4A, VRK3, VSIG2, VTCN1, VWF, WARS1, WARS2, WASHC4, WDFY2, WDR18, WDR19, WDR31, WDR35, WDR45B, WDR53, WDR59, WDR83OS, WHR1, WHRN, WNT1, WNT10B, WNT11, WNT3, WNT4, WNT6, WNT8B, WNT9A, WNT9B, XBP1, XPNPEP1, XPO5, XRCC1, XRCC3, XYLT1, YAP1, YARS1, YBX2, YIF1B, ZBTB16, ZBTB34, ZBTB4, ZBTB43, ZBTB5, ZCCHC17, ZFAND3, ZFHX3, ZFP2, ZFP37, ZFPL1, ZFPM1, ZFYVE21, ZKSCAN7, ZMAT5, ZNF146, ZNF16, ZNF2, ZNF200, ZNF213, ZNF250, ZNF263, ZNF296, ZNF318, ZNF319, ZNF346, ZNF385A, ZNF414, ZNF423, ZNF445, ZNF454, ZNF473, ZNF503, ZNF514, ZNF521, ZNF526, ZNF536, ZNF554, ZNF565, ZNF575, ZNF584, ZNF586, ZNF671, ZNF7, ZNF76, ZNF79, ZNG1A, ZNHIT1, ZNHIT2, ZP3, ZYX
Column: 1471-2164-7-301-S3.xls-SuppTable1_genes_txt-Supplementary_Table_3_List_of_island_associated_genes_and_GO_categories
Caption: island. A complete list of genes associated with library islands can be found in **Additional file 3**  Additional file 3Genes associated with clone islands  Click here for file

Paper: PMC1702361
